Paper: PMC6917494
Source: Rummagene, which extracts columns of genes from supplementary tables. Genes are given as human symbols even where the study used another organism, and not in the table's order.

Column: elife-49977-supp3.xlsx-JAG1NF_UpRegTransc-Upstream_Regulator
Caption: Ingenuity Pathway Analysis (IPA) identified enrichment of EC functions (Figure 2A, left plot, **Supplementary file 3**)  Results obtained with IPA for the sets of genes detected as differentially expressed (adjusted P value < 0.05) in contrasts between Jag1flox;Nfatc1-Cre (JAG1NF), Dll4flox;Nfatc1-Cre (Dll4NF), Dll4flox;Cdh5-CreERT2 (Dll4Cdh5) and their control counterparts.Upstream Regulator analyses results, in sheets labelled as ‘UpRegTransc’, are restricted to molecules of type ‘transcription regulator’. For each predicted upstream regulator, tables describe expression log ratio (when available), predicted activation state, activation z-score, enrichment p_value and the collection of differentially expressed genes that are targets of the regulator. Downstream Effect analyses results, in sheets labelled as ‘CardSystDevFunc’, are restricted to functions of category ‘Cardiovascular System Development and Function’. For each functional term, tables describe enrichment p value, predicted activation state, activation z-score and the collection of differentially expressed genes associated to that particular function. Positive and negative z-score values suggest activation or inhibition of the corresponding upstream regulator or function in the mutant or control condition, respectively; abs(z-score)>2 and p value < 0.05 are considered significant
Genes (183): ARID3A ARID5B ARNT ARNT2 ATF3 ATF4 ATN1 ATOH1 BACH2 BARX2 BATF BMI1 BRCA1 BRD8 BTG2 CARM1 CBX4 CCND1 CCNT1 CDKN2A CEBPA CEBPB CEBPD CEBPE COMMD3-BMI1 COPS5 CREB1 CTCF CTNNB1 CUX2 DDIT3 DNAJB6 DNMT3L EGR1 EGR2 EHF ELOA EOMES EP300 EPAS1 ETV7 EZH2 FBXW7 FHL2 FOS FOXA1 FOXA2 FOXA3 FOXC1 FOXC2 FOXK2 FOXO1 FOXO3 FOXO4 FOXP3 GATA1 GFI1 GTF2H4 HAND1 HDAC1 HDAC2 HDAC3 HEY1 HEY2 HIF1A HSF2 HTT ID2 ID3 JUN JUNB KDM5A KLF2 KLF6 LMX1A LMX1B LPXN MAFK MAX MECP2 MED14 MEF2C MEN1 MTF1 MYC MYCL MYCN MYOCD MYOD1 NACA NCOA1 NEUROG1 NFATC4 NFE2L1 NFIX NFKB1 NFKBIA NKX2-1 NKX2-5 NOTCH1 NOTCH2 NOTCH3 NOTCH4 NRF1 PAX5 PAX7 PCGF2 PLAG1 PLAGL2 PML POU4F2 POU5F1 PPARGC1A PPARGC1B PRDM5 PROX1 PSMC5 PURB RB1 RBL1 RBPJ RELA RFX1 RFXANK RUNX1 RUNX2 RUNX3 SALL1 SIRT1 SIX6 SKI SMAD1 SMAD2 SMAD3 SMAD4 SMAD7 SMARCA2 SMARCA4 SMARCB1 SOX3 SOX4 SOX5 SP1 SP3 SP4 SPIB SRA1 SREBF1 SREBF2 SRF STAT1 STAT3 STAT4 STAT5A TAL1 TARDBP TBX20 TBX5 TBX6 TCF3 TCF7 TEAD1 TEAD4 TFAM TFAP2C TFCP2 TFE3 TFEB TGFB1I1 TP53 TP63 TP73 TWIST1 USF1 USF2 VAV1 VHL VSX2 WT1 YAP1 YY1 ZIC1 ZKSCAN3

Column: elife-49977-supp3.xlsx-Dll4NF_UpRegTransc-Upstream_Regulator
Genes (185): ARNT ASCL1 ASH1L ASXL1 ATF4 ATF6 ATF6B ATN1 ATOH1 BCL6 BMAL1 BMI1 BRCA1 CARM1 CBFA2T3 CBFB CCND1 CEBPA CEBPB CEBPD CEBPE CERS5 CITED2 CITED4 CLOCK COPS5 CREB1 CREB3 CREBBP CREM CTNNB1 CUX2 DDIT3 DEPDC1 DNAJB1 DTX1 EAF2 EBF1 ECSIT EGR1 EGR2 EGR3 EOMES EP300 EPAS1 EPC1 ETS1 ETV6 FOS FOXA2 FOXC1 FOXL2 FOXO1 FOXO3 FOXO4 FOXP3 FUS GLI1 GPS2 HDAC1 HDAC3 HDAC6 HDAC7 HEY1 HEY2 HIF1A HIF3A HMGA1 HNF4A HOXA10 HOXC8 HTT ID1 ID2 ID3 IRF1 IRF4 JARID2 JUN JUND KCNIP3 KDM3A KDM5B KLF2 KLF4 KLF6 MAFG MAFK MAX MED1 MED21 MED7 MLX MNT MSGN1 MTPN MXD1 MXD3 MXD4 MYC MYCBP MYCN MYOCD NAB2 NFE2L2 NFKB1 NFKBIA NFKBIB NKX2-3 NKX3-1 NOTCH1 NOTCH4 NPAS4 NRIP1 NUPR1 PCGF2 PDX1 PER2 PITX2 PLAGL2 PML PPARGC1B PPRC1 PSMC5 PTGES2 RBCK1 RCAN1 REL RELA RFX4 RUNX1 SALL1 SF1 SIAH2 SIN3A SIN3B SIRT1 SKI SKIL SMAD2 SMAD3 SMAD4 SMAD5 SMAD7 SMARCA4 SOX3 SP1 SP3 SP4 SPDEF SREBF1 SREBF2 STAT1 STAT2 STAT3 STAT4 STAT5A STAT5B STAT6 TAF4B TBX2 TBX6 TCF7L2 TEAD4 TFCP2 TFE3 TP53 TP63 TP73 TRIM24 USF1 USF2 VAV1 VHL WT1 YBX1 YY1 ZBTB17 ZBTB7A ZFP36 ZKSCAN3 ZNF197 ZNF24 ZNF281 ZNF467

Column: elife-49977-supp3.xlsx-Dll4Cdh5_UpRegTransc-Upstream_Regulator
Genes (111): ARID1B ARNT ARNT2 ATF2 ATF4 BACH1 BACH2 BCL11A BRCA1 BRD8 BRF1 CARM1 CBX1 CBX3 CBX5 CDKN2A CEBPA CEBPB CERS2 CITED2 CLOCK CREB1 CREB3L2 CREBBP CREM CTNNB1 DDIT3 DMTF1 E2F1 E2F3 ELK3 EPAS1 FOS FOXD3 FOXI1 FOXO1 FOXO3 FOXP3 GFI1B HDAC1 HDAC2 HHEX HIF1A HIF3A HIVEP2 HLF HOXC8 HTT HUWE1 ID1 ID2 ILF2 ILF3 ING1 IRF3 IRF5 IRF7 IRF9 JUN JUNB KIDINS220 KLF4 LMO2 MAFK MED14 MEF2A MEN1 MYB MYC MYF5 NFATC2 NFATC3 NFE2L2 NFYA NKAP NKX2-3 NLRC5 NOTCH4 NRF1 NUPR1 PLAGL2 POU4F3 PPARGC1A PPARGC1B PROX1 PTTG1 RBPJ REL RELA SALL2 SKI SMAD1 SMAD3 SMAD5 SMARCA4 SMARCB1 SOX4 SQSTM1 STAT1 STAT3 STAT5A STAT5B SUPT5H TFAM TGFB1I1 TP53 TRIM24 TSG101 VHL ZBTB17 ZBTB7A
